Paper: PMC10160085
Gene lists read by software from the paper's tables and supplementary files (Rummagene). Names were converted to human gene symbols, whatever the organism studied; row order is not kept.

Column: 41392_2023_1397_MOESM1_ESM.docx-2-mRNA
Caption: (MWCNTs) were measured with diameter of 20–30 nm, length of 10–30 μm (Supplementary Fig. **1a**)  Revised Supplementary Materials without highlight
Genes (13): COX6C, COX5A, MYL3, TPM1, TNNC1, COX7C, MYL4, DSP, MYH6, SLC8A1, GAPDH, COX5B, TNNT2
